Paper: PMC6097211
Source: Rummagene, which extracts columns of genes from supplementary tables. Genes are given as human symbols even where the study used another organism, and not in the table's order.

Column: 12885_2018_Article_4736.nxml--ALK
Caption: Primers spanning 72 fusions (37 ALK, 9 RET, **1**)  Targeted Partners for ALK, RET, ROS1, and NTRK1CELNFASCIRF2BP2TFGSQSTM1SSBP2CD74DYNC2H1MPRIP
Genes (5): HIP1 EML4 KLC1 TPR KIF5B

Column: 12885_2018_Article_4736.nxml--ROS1
Caption: Primers spanning 72 fusions (37 ALK, 9 RET, **1**)  Targeted Partners for ALK, RET, ROS1, and NTRK1CELNFASCIRF2BP2TFGSQSTM1SSBP2CD74DYNC2H1MPRIP
Genes (7): SLC34A2 CD74 GOPC EZR LRIG3 TPM3 SDC4

Column: 12885_2018_Article_4736.nxml--NTRK1
Caption: Primers spanning 72 fusions (37 ALK, 9 RET, **1**)  Targeted Partners for ALK, RET, ROS1, and NTRK1CELNFASCIRF2BP2TFGSQSTM1SSBP2CD74DYNC2H1MPRIP
Genes (9): MPRIP CEL NFASC SQSTM1 TFG SSBP2 IRF2BP2 DYNC2H1 CD74
